Gene lists read by software from the paper's tables and supplementary files (Rummagene). Names were converted to human gene symbols, whatever the organism studied; row order is not kept.

Genes (12): MT-ND4 MT-CO2 MT-ATP8 MT-ATP6 MT-ND5 MT-ND3 MT-CYB MT-ND2 NR4A2 MT-ND6 MT-CO1 MT-CO3
Column: supp_gr.181255.114_Supp_Tables.xlsx-supp_table_12-Unnamed_29
Caption: Supplemental Material

Genes (28): CMTR1 MUC16 CFHR2 PPL FBXW10 CNMD USP35 TMEM45B STAB2 AQP12B PAAF1 CRYBG2 CYP4A22 IL17RB SPTY2D1 PLEKHA7 OR10G4 FRG2C PRR21 MYOM2 HYKK PLXDC1 DIAPH3 FAT4 ADGRD2 SEC14L3 MAGEC1 POM121L2
Column: supp_gr.181255.114_Supp_Tables.xlsx-supp_table14-Symbol
Caption: Supplemental Material

Paper: PMC4352880
